Paper: PMC8357983
Source: Rummagene, which extracts columns of genes from supplementary tables. Genes are given as human symbols even where the study used another organism, and not in the table's order.

Column: 41467_2021_25032_MOESM4_ESM.xlsx-Supplementary_Fig_1-Fig_s1b
Genes (79): USP43, USP26, USP10, BAP1, USP32, USP9Y, ZRANB1, USP11, USP4, USP8, ATXN3L, USP3, USP42, PAN2, USP28, ATXN3, OTUD3, USP31, OTUB2, JOSD2, OTUD1, PSMD14, USP14, OTUD7A, USP39, USP36, COPS5, BRCC3, USP20, TNIP1, UCHL3, OTUD5, USP53, EIF3F, USP54, UCHL1, USP51, USP38, USP15, USP18, USP48, OTUB1, VCPIP1, UCHL5, USP49, USP46, USP33, MYSM1, USP9X, CYLD, USP12, USP34, USP44, USP7, USP21, OTUD4, OTULIN, USPL1, USP37, USP45, USP13, USP25, OTUD7B, USP35, USP40, USP5, USP24, TNFAIP3, USP47, USP2, SENP3, YOD1, USP29, USP1, USP16, USP22, USP19, USP30, STAMBP

Column: 41467_2021_25032_MOESM4_ESM.xlsx-Supplementary_Fig_1-Unnamed_9
Genes (78): USP21, SENP3, USP14, USP46, MYSM1, USP11, ATXN3L, USP26, USP10, JOSD2, USP38, USP20, USP8, USP9Y, USP34, EIF3F, OTUD5, BRCC3, VCPIP1, COPS5, UCHL5, USP40, UFD1, USP51, USP28, USP4, OTULIN, USP49, USP16, USP7, TNFAIP3, STAMBP, USP22, USP44, OTUD1, OTUD7A, OTUD4, PAN2, UCHL3, USP47, USP36, USP43, USPL1, USP35, USP18, OTUD7B, USP5, CYLD, USP2, USP29, USP19, USP1, OTUD3, USP3, YOD1, BAP1, USP42, USP54, ZRANB1, USP33, TNIP1, USP39, USP13, USP37, UCHL1, USP12, USP9X, USP24, OTUB2, PSMD14, USP31, USP53, USP25, USP32, USP48, USP45, ATXN3, USP30
